Paper: PMC8830126
Source: Rummagene, which extracts columns of genes from supplementary tables. Genes are given as human symbols even where the study used another organism, and not in the table's order.

Column: 13104_2022_5925_MOESM1_ESM.docx-1-Gene
Caption: Biopsies derived from TC and SC of healthy people (n = 9, Additional file **1**)  Additional file 1: Table S1. Donors. Table S2. PCR primers. Data S3. Media
Genes (12): CFTR, POU2F3, SLC9A3, TNF, LGR5, SCNN1A, HPRT1, FCGBP, FABP1, SOX4, CHGA, SPIB
